Paper: PMC11925782
Gene lists read by software from the paper's tables and supplementary files (Rummagene). Names were converted to human gene symbols, whatever the organism studied; row order is not kept.

Column: fimmu-16-1557588.nxml-Table_1-Gene_Symbol
Genes (6): CST7, SORL1, CXCR1, CH25H, IL18RAP, TACR1

Column: Table4.xlsx-Table_S4-Table_S4_DEGs_from_the_severity_progression_patient_group_associated_with_immune_modulation_pathways_in_KEGG; Table4.xlsx-Table_S4-Unnamed_1
Genes (198): WASF3, CACNA1B, IL34, PLA2G4F, S100A8, FGF7, RAPGEF4, MKNK1, GRK7, MUC5B, MAPK8IP2, MMP9, FGFR2, IL1RN, BCAR1, NGF, IL4R, CLDN22, SHC4, ADCY6, GNG4, ADCY8, CACNG8, GNAI1, IL13, MAPK14, BCL2A1, CSF2RB, PLPP2, CACNA1G, GHR, PAK3, LILRA5, IL1RAP, KDR, BMP4, TLR4, HSPA1A, IL17RB, CEBPB, CACNA1A, NGFR, JAK3, CACNA1C, TLR5, PGF, LIMK2, MUC5AC, DUSP1, CLDN9, IFNK, GFAP, OSM, JAM2, PRKCG, AMPH, ALOX5AP, FGF8, CXCL17, HTR2B, KNG1, EFNA2, CXCL12, RPS6KA6, CACNA2D1, FCGR2A, FLNC, JAG2, INHBB, IL1R1, BMP10, TNFSF11, KIR3DL3, IL33R, SHC2, ADCY5, AMHR2, BMP3, CLDN4, ERBB3, IGF1R, NOTCH3, ASIC4, CREB3L1, CTNNA3, FGF10, CTNNA2, RASGRP4, CSF3, IL22RA1, EDN1, HRH1, PTPN5, CACNA1S, GRK1, CLDN10, CCL24, MPL, BDNF, ANGPT2, IL22RA2, FGF22, IL13RA2, LILRB5, AREG, ADCY1, SHC3, CXCR1, PLCB4, TGFA, SPP1, MAPT, LEP, LBP, TRPM8, CXCR3, TNFRSF11B, IL26, INHBC, TSLP, HTR2C, CACNB4, ADCY2, CXCL16, CACNA1H, CREB5, CX3CL1, ULBP1, TRPA1, SOCS3, CAMK2A, IL36R, FGF23, IL17D, NTRK1, HTR2A, CACNA1D, IGF2, CAMK2B, EGFR, GADD45A, IL18RAP, BCL3, SELE, CLDN2, CDH5, ACKR4, ASAP3, IL36B, CARD14, CRLF2, PLA2G4E, PTPRR, ALOX5, TEK, PDGFRA, BMPR1B, PLA2G4D, PAK5, ASIC1, VEGFD, HCK, GNG12, IL1B, CARD10, TNFRSF10C, IL27, FGF3, AOX1, BDKRB2, LIFR, FGFR3, MMP13, IL11, IL18R1, HSPA1B, MAPK4, THY1, CACNG5, CLDN11, LILRA6, DLL4, IL1R2, CACNB2, FGF5, CSF3R, MYO10, MAPK10, RAPGEF3, FGFR4, LILRB3, CACNA1E, MMP2, FLT1, NTRK2, CXCR2, PPP3R2, OSMR
